Paper: PMC2040161
Gene lists read by software from the paper's tables and supplementary files (Rummagene). Names were converted to human gene symbols, whatever the organism studied; row order is not kept.

Column: 1471-2164-8-328.nxml--Symbol
Caption: expression of a number of transcripts related to amino acid and proteolysis functions (Table **7**)  Differentially expressed genes of the proteolysisPsmc6PSME2UbcUCHL5UBE1CUbbFBXO38RBX1TRIM39PITRM1TIMP2ACY1ITIH5Itih3NUPR1SQSTM1CASP10PDCD6RilpEdem1
Genes (14): ACY1 CASP10 FBXO38 ITIH5 NUPR1 PDCD6 PITRM1 PSME2 RBX1 SQSTM1 TIMP2 TRIM39 UBA3 UCHL5
